Paper: PMC7299965
Gene lists read by software from the paper's tables and supplementary files (Rummagene). Names were converted to human gene symbols, whatever the organism studied; row order is not kept.

Column: 41523_2020_167_MOESM3_ESM.xlsx-meth_wilcox_results_basal-GeneName
Caption: identified numerous genes with significantly different methylation profiles between DCIS and IBC (Supplementary Data **2**)  Supplementary Data 2
Genes (973): ABI1 SIK1 PCDHGB5 L1TD1 CAP2 FUT3 NDUFAF4 SOX1 C5AR1 RASEF LRFN4 NKAPL PYCR2 ELF5 GKN1 RANBP9 PARVG GALNT3 ALDH3A1 DLEU7 MDC1 TBCD SLC5A3 DRC5 LAMA3 KANK4 WLS TENT5B IL34 RNF144B ELL MAPK3 ANKRD24 CD209 PLA2G4C KRTAP10-7 UPK1A CDKN3 RUFY3 LRRTM2 CTDNEP1 CACNA1A MTHFSD ASPRV1 ADPRS LIPG TMED9 METTL8 CCRL2 TECPR2 PCDHGA3 WSB2 CNTNAP2 LAIR1 PRKD2 HINT3 HSH2D SPRYD3 NOTCH3 ENPP5 MSGN1 NOP2 ACY3 PCDHB7 SLC67A2 AKAP12 PDXK SPATA16 NEXN GAB4 SEC22B SCMH1 MTURN CYP21A2 NOTCH2 STX1B KCTD9 PDE6G CALM1 BANK1 LHPP S100A13 MBOAT2 CEP55 DSCAML1 CHERP GFRA4 ASCC1 SLC22A12 ELOVL6 KIF6 GRHL2 ATP13A1 CARD9 FAM131B AKAP19 SCGB1D4 SLC35G2 ASL KRTDAP COPE SYNCRIP LMTK1 LMF1 UBE2L3 DRC9 KRTAP10-11 SLC6A3 TARS3 NANS TAF1D S100A14 TF PXT1 SMARCAL1 ADGRB2 RIOK2 DNAH1 DENND2A S100A8 CP DAP VLDLR USP35 BMAL1 MX1 CDKAL1 NPAS4 PRR5L TMEM40 FABP3 DUT AP1S3 CPZ UCN SMOC1 EIPR1 OR10H1 ADAM8 ASPSCR1 CXXC5 PLB1 SLC31A2 TRIT1 OR6M1 TPSD1 NGEF NOBOX WSCD1 PCDHB12 EMB EPB41L1 DNAH9 MIXL1 NEDD4L NOXA1 SCGB2A1 BTN2A2 C1QTNF4 PRDX3 TOMM20 CNDP2 PRC1 GFOD1 ACKR2 IL15RA CCDC186 ELAVL4 RPL7A TMPRSS5 C11orf16 NPS EARS2 ZNF185 PTPRH DAP3 PRSS3 RAP2A ISG20L2 PANX2 PCDHB8 NLRP13 FEZF2 SLPI PCDHGB3 TRIP6 EDEM3 DHDDS BFSP2 SMURF1 GLYAT FAM228A SLC2A12 EHF SMYD1 DEUP1 KRT40 SLC52A3 CHI3L1 SAMTOR NMRK2 CEACAM7 PTGIR GJB1 RASAL2 LRRN1 DAB2IP ZSWIM2 PLEKHD1 SLC33A1 HNRNPC RUNX1T1 CLSPN LRRC2 MTCP1 EPHA8 DEFB118 KRTAP1-1 SPATS2L SDSL CBS JPH3 TRIM29 CDCA3 CT83 DRD3 ZNF750 ARFGEF2 DISP3 GLS GGA2 EXT2 CIB4 OPLAH EPHB3 ERICH5 MYH1 ASCC2 DDX21 MARCHF8 IGSF9B CFAP90 PDILT ARHGEF7 NMUR2 RASGRF1 ATP6V1B2 TYW5 STX7 VTCN1 SHC2 CLIP4 CD160 MKRN3 HTR1B CBL CMTM7 GRIA2 KRT5 CRYBB2 HACE1 CDK17 ATN1 SNX31 IL17D RAB31 HUNK CCDC30 STK11 NFE2L3 TDP1 SMC5 ODAD4 WHR1 CCSAP SLC5A1 TMEM151A CYP19A1 KCNK5 DUSP15 ACSM2A TTLL3 FOXR1 SEPHS2 PRAC1 MPP4 HPDL LRRC43 MCUB INPP5K C2CD4D RSPH6A USP6NL SLC34A2 STARD3NL ENTPD6 FAM167A ATP2A2 MAP7 COTL1 EML6 COIL CBFA2T3 SLC51A COL20A1 RWDD2B KCNJ15 PKD1L1 KRT23 KRT16 SGK3 SOX6 TRERF1 APEH CDC20 PCDHGA9 DALRD3 WWP1 TFEB SPPL2C PCDHGB2 UPK3B SPOPL ELANE AVPI1 ROPN1B PARP4 FOXI1 CGB2 PCDHGA5 CMBL DXO IDH3A LTBP4 CNMD ECHDC3 GNB1 TFAP2C HS3ST3B1 TMBIM6 ITM2C ANKRD1 GPRIN2 TADA2A PKP3 HUS1 SH2D5 ZNF592 PCDHGA1 PVR MFGE8 OLAH DTNB NFATC4 SCARB1 IL36R EPHX4 PI15 DYSF LGR4 CABP7 CIMAP1D CDC45 ICOSLG YBX1 SYNE3 AMER3 RAB25 RSRC2 BCL9 CIMIP2B TRPM4 PIP MAPK4 NFE2 GABRP UGT2B15 CREB3L1 RPL39L AGR3 ZC3HAV1 ZNF394 GJA1 FREY1 SFI1 DDRGK1 LAMB3 TIAM1 MATN4 SACK1F SOX10 TSTD1 CHRNA4 ETFBKMT FOXA1 TLE3 PLS1 SLC6A12 NOL7 HELB EXOC3L1 RLBP1 SLC12A8 BLCAP CMSS1 PTK2 ACTR3B NPY5R RBMXL1 KRTAP12-4 RXFP4 LAMC2 CCDC190 USP13 SDR39U1 STK3 MAEA ANXA13 COL17A1 IER2 SPTBN5 CYSLTR1 DCAF12 GPR20 RBM15 SRRM1 LPO GABPB1 LIN54 TMED8 CNKSR3 ITGA2 NETO1 MGRN1 EMP3 FAN1 TMC8 ZSCAN2 MEF2D TOMM70 SNRNP25 LY6D SCT MUC2 KRTAP12-2 SRC MLC1 KIAA0513 CCDC81 PCDHGB1 ZBTB9 GAL DHRS7B DHFR SCGB1A1 VGLL1 CCL28 SPACA7 PROM1 PCDHGB6 TMIE SHISA6 ACVR1B SCRG1 BCL3 SLC2A11 ATP5MK ACER1 PROSER3 NME1-NME2 AZU1 HTR3A KLHDC8B FAM180A TBPL2 PEX13 GPRC5B TAP2 GHSR RBKS WDR91 H2BC5 TSHZ3 SOX9 MYO10 MYORG SENP8 TTC39B FAM177A1 RASSF5 GASK1B DCTN1 PRDX5 KNDC1 TOMM20L PACSIN2 MAPRE3 ARHGAP44 SSH2 AGO3 RFX1 IAPP CHRNB4 ENO1 GMPR BMERB1 ZNF117 OSBPL10 CYB561A3 PCDHB11 PRAP1 ABCG8 EXOC8 SFTPA2 TNXB MAGEF1 DYM AKNA PMF1 KCNN1 DYDC2 PABPC4L ZIC4 GRHL3 BLTP2 HTR3B MRC2 PCDHGA6 DNM3 OR2M3 TRIM2 CCDC9B GPR162 PHGDH C6orf136 EFCAB3 TBC1D22B ODF1 CARS2 SEMA6B GPR139 S100A10 ADGRF1 LRRC8D PLXND1 RSPH3 PRL SEC14L5 PRELID3A C19orf12 CBR1 CARNS1 HYLS1 APBB2 PLA2G2C UNKL ZDHHC24 NAALADL1 CMC2 POGZ TCF7L2 TNK1 LCP1 PLEKHG6 FBXL14 DAG1 SLCO4A1 STPG3 PDCD11 WWC1 MS4A10 PEPD SUMF1 BPIFB4 PSD3 OR14C36 PDE2A TCHP PLOD2 SVOPL DTX3L PIAS2 PCDHGA10 LAP3 FGFR2 FAM186A ANXA3 ADIG RASAL1 SFTPD TPSG1 SPATA31G1 DGAT2 MUC20 CTPS1 C1orf53 LCA5L SACK1A CEACAM19 AHR RIMS3 RNF168 ZIC1 FMO2 TRIM24 RNF121 AK8 CHCHD5 PPARD COX7A1 PCGF2 DENND11 SLC25A42 BNIP2 GXYLT2 DNAH10 LRFN1 MRPS6 STMN1 PAQR8 NWD1 ERI3 PLEKHH2 SLCO1A2 RNF4 MYH4 OR1I1 GPR85 ABCC11 NEDD4 NUFIP1 GPM6B PFN3 POLR1A ATP8B3 PHF12 IGSF9 ECHDC1 GTF2I TRIM58 SECTM1 EPM2AIP1 GNPNAT1 LRP5 SLC16A12 LCN2 AUH PODXL2 PTPRN2 TSSK6 ADARB2 PCDHB16 NR2F6 KIF26A CAMK2A NELFB SIGLEC5 PGAP2 MEIS3 PCDHB5 TCF19 APRT DRGX MMP20 SLC29A2 TMEM240 RGMA LEMD1 ABCC10 GINS1 MUC13 AUNIP COL21A1 CHMP4C CUX1 CLIC3 PEX11G PRICKLE4 ADRM1 OTOP3 ZDHHC6 FILIP1L CLCC1 FGF18 ECHS1 KIF18B UCHL1 MN1 IGFBP4 ZNF787 GSDMC H1-1 PFN1 PENK NIPAL3 IFT38 B4GALT5 RBCK1 SLC4A1AP FAM13A NEUROD2 LSM8 HJURP SOCS1 CLIC6 CDKN2A ANXA4 GPR142 VWCE SRPRB SLC36A3 S100A1 KANK3 GPIHBP1 PLSCR5 ATPSCKMT USP50 RNF39 EBI3 CCM2L LNPEP NR1H2 CCDC120 PCDHGB7 PGPEP1L TRPV4 PRKCH NUP205 TMPRSS7 ITGB1BP1 KRTAP5-10 TFAP2B PCDHGA2 H4C9 SLC11A2 ZNF511 PCDHGA7 PDZK1IP1 PCSK6 IGSF8 ZNF444 PREP SSUH2 PRUNE1 PCDHGA8 TBXA2R MGST1 DACH1 CDK2 MIA ONECUT2 ZNF362 CRABP1 TNFAIP6 SH3RF2 C10orf95 LDHD SET ADAMTSL5 AIFM2 OR2B2 MMP7 ACTR6 SNRPA THRB MYH2 TRIM14 TMEM139 CPAMD8 SEMA4A PYCR1 IL32 ELFN1 ERBB2 LRRC8B MGMT ZBTB5 USP43 ASTN2 TPRG1 CMTM1 DHCR7 TARBP1 HORMAD2 NCS1 ASB13 LY6G6D SHTN1 PEX7 NEK11 LILRA2 ADAMTS15 VASH2 NF2 DLEC1 FFAR1 QTGAL HOXD12 SLC2A1 KCNC4 CASP14 CHRM1 ZNF239 UBR2 FCN1 POLR3H RIPOR3 KSR1 STARD3 KRT81 CABP5 MATK ZSWIM7 EIF2AK2 TNNC1 BKGD TACR1 TMPO CACNA1H STN1 LMBRD1 MCM6 TULP1 DTNBP1 MRPL32 TRIM10 ATF1 PDLIM3 PTPRM MGAT5B BIRC7 WWOX NLRP11 FAM53A IQSEC3 SPDL1 H2BC12 EPHX1 PRR4 GYS1 PCDHGB4 SCGB1D2 PTK7 PCDHGA4 ITGB8 AFMID SINHCAF SFXN2 GJA5 APCDD1L SLC35A3 ACTG2 WWTR1 ORMDL3 CHAF1B KRT15 PDIA5 ITGB7 FRMD1 EPN2 ATOH8 CHI3L2 RGS13 CLIP2 PC ZNF154 DPM2 KRT71 APC SOSTDC1 CGGBP1 CRTAP SH3RF1 KIFC1 ABR MALL ATL2 ADGRL4 PAEP MYH13 CIDEC ERMN C5orf46 SLC41A1 SFT2D2 WHRN APPL2 COL11A1 STAC2 LAGE3 TMEM140 SRD5A1 PON2 THNSL1 CHD6 MCCC1 RBP5 PCDHGA11 RSPH9 LRRC1 TMEM267 UNC13A SYNGR1 ISG20 CACNA1G C1orf174 ELFN2 FOXK1 SLC38A8 XPO7 APTX GP6 CD81 GTF3C5 MELTF GAL3ST1 ZNF514 APOF VHL AP1B1 SLC7A6 ACADS ERCC4 IDH2 TLR5 SIM1 ZSCAN23 LPIN1 BBS12 PUS7 CLMN SFSWAP GPR87 LIFR F7 MAP1B EHHADH SPAG6 SLC25A38 CCR5 PRAME CASD1 KHDRBS2 MUC15 GNPTAB KRT17 FASTKD4 SPRY4 NME2 KLHL33 TRNP1 MAB21L2 HOMER2 PIP5K1A MOGAT2 SLC60A1 TOMM5 LIPC GIPR TP53INP1 SLX4 LTF GRK7 ANO3 CCNL1 RNASET2 ANK1 IQGAP1 CREB3L2 TLL2 FABP5 BCL10 KYAT3

Column: 41523_2020_167_MOESM3_ESM.xlsx-meth_wilcox_results_her2-GeneName
Caption: identified numerous genes with significantly different methylation profiles between DCIS and IBC (Supplementary Data **2**)  Supplementary Data 2
Genes (137): VPS41 NPPA DIS3L2 ADPRM MBLAC2 NEBL ATP1A1 WDR41 LUM PIGH CKS1B PCNX4 PAK1 FRMD4B CRYM BET1 LSM3 CCN5 FANCG JAG2 MCU TENT2 MED21 ZNF814 EFTUD2 ZSWIM8 PMPCB NOTCH1 KCNK7 RSKR MOSMO CD81 RPL7 IGSF6 RCOR3 TMEM243 NAALADL2 DCLRE1C OR52I2 CRTC2 PSMA4 RASSF4 ADORA3 PLXNA1 PIGN CDK5R1 UBE2D2 STAG3 FDFT1 LTV1 ZC3H14 NDUFB2 CLK4 SUMO4 CSNK1G3 NCBP2 SOCS4 ANP32A ZNF146 KCNE4 ASCC1 PCNX3 PNPLA8 MTNAP1 ESCO1 URM1 PIK3C2B SINHCAF GSKIP EXOC3L4 RASA2 FGD4 M1AP BTRC NIPBL PFKL SLC38A6 RNF169 DRD4 XPO6 IFT57 SYT3 RAB14 EHD4 GLO1 FRRS1 CDKN2C MYBBP1A SLC20A1 PGBD4 NBPF3 ASPSCR1 ASB7 DSG4 EPHB3 LSM2 MICAL3 CTSA ZNF454 CREBRF CLU ESRP1 PANK3 SESTD1 IDH3A TNPO1 NBEAL1 YJU2 LCA5 PRMT2IP RPAP3 PIN1 FASTKD3 ARIH1 ATP5F1C PPM1B MRS2 PTCD3 MXD3 MICALL2 ZNF184 USP6NL ZNF573 PRRC2B GPR137C ST7 ERBB4 DGKZ RHAG SPTSSB INO80C ACIN1 TMEM116 GOLM2 ZBTB7A SH3TC2 C17orf75

Column: 41523_2020_167_MOESM3_ESM.xlsx-meth_wilcox_results_luma-GeneName
Caption: identified numerous genes with significantly different methylation profiles between DCIS and IBC (Supplementary Data **2**)  Supplementary Data 2
Genes (161): BBS7 ISL1 IGFALS CCDC77 COLGALT2 KLHL1 UGT3A2 PAPPA SFRP4 CD4 CYP7B1 FUT2 ZNF469 BTBD3 CR1 RIIAD1 ATP6V0A4 TSKS TRIM67 MPZ SLC32A1 EIF4E3 ARID1A SIRAL2 TAGLN2 ZNF575 COL4A3 IER2 TDRD10 BOP1 PRKCG PI4KA SLC47A1 NDNF SFMBT1 SPATA16 ZSCAN18 IFIT5 GPR162 CRKL SCG5 PIN1 CYTL1 CDC6 LPXN TCF7L1 SPDYA TMEM200C ZIK1 CCSER2 BTRC BHLHE22 NUP205 DNA2 CTDSPL FAM120A MLNR TIMMDC1 EDNRB EPHA5 EIF4E2 PALM MEOX2 ZPBP IRX1 PTEN MCF2L2 C6orf62 DKK2 PENK BDH1 NEFM NPHS2 GANC KCNQ4 MGARP SMOC1 ADK SERPIND1 EGFL7 SALL2 GSX1 KRT19 SERPINC1 DCHS1 PHYHIPL SLC25A33 DIPK1A HCRTR2 TAFA1 ZSWIM7 PTF1A ILDR2 FOXC1 CALY EPHA7 TENT5C SOX17 NTRK2 TBL3 CALHM6 TMEM272 GAD2 SACS STAU2 SCAF4 C11orf87 UMOD FOXD1 CAMKMT FMO2 DDX6 ITM2B SLC16A2 VLDLR INS-IGF2 FAM120AOS NMNAT2 NCOA7 PFN3 ZNF407 FDFT1 LAMP5 CFH RIC3 RAB39A LAYN H4C6 KRCC1 SPAG16 CTPS1 DNAJC6 OR8B4 PTPN3 RAPGEF2 POU4F1 PPM1N CAPN1 ZNF337 MAP3K7CL P2RY13 ORC2 STAM POPDC1 U2AF1 DDX5 ROBO3 SYNM PCDH8 RELL1 EHBP1 SLC6A15 TRAP1 PTPRO POU3F3 BNIPL LYPD5 ARF1 TRIM46 B3GNT5 MAP10

Column: 41523_2020_167_MOESM2_ESM.xlsx-Gene_lists-Genes_included_in_proliferation_score
Caption: The study cohort includes data from 57 pure DCIS and 3**1**  Supplementary Data 1
Genes (22): CLDN7 CDC20 DDR2 ZEB1 ZEB2 NUF2 TYMS CDH1 BIRC5 CEP55 CCNB1 CLDN3 TWIST1 S100A4 UBE2C VIM PTTG1 CLDN4 MKI67 NDC80 SNAI1 RRM2
